Source: Rummagene, which extracts columns of genes from supplementary tables. Genes are given as human symbols even where the study used another organism, and not in the table's order.

Genes (9): CCL5, IL10, IL13, IL15, IL17A, IL2, IL4, IL5, IL6R
Column: ofaa261.nxml--CSF; ofaa261.nxml--CSF_Plasma

Genes (11): CCL2, CCL5, IL10, IL13, IL15, IL17A, IL2, IL4, IL5, IL6, IL6R
Column: ofaa261.nxml--Unnamed_4; ofaa261.nxml--Unnamed_6

Genes (11): CCL2, CCL5, CXCL8, IL10, IL13, IL15, IL17A, IL2, IL4, IL5, IL6
Column: ofaa261_suppl_supplementary_material.docx-1-Biomarker
Caption: and laboratory values for overall patient groups (EV, PeV-A3, and controls) are summarized in **Supplementary Table 1**  Click here for additional data file

Paper: PMC7443103
